Paper: PMC5859391
Source: Rummagene, which extracts columns of genes from supplementary tables. Genes are given as human symbols even where the study used another organism, and not in the table's order.

Column: 12931_2018_Article_748.nxml--GENE
Caption: 7 deleterious and /or rare variants was observed in the three genes, either EPHA2 (**3**)  Variants identified in other SARCFAM familiesEPHA2KALRNIL17RAAdditional informations on IL17RIL17RBIL17RC
Genes (5): EPHA2, KALRN, IL17RB, IL17RC, IL17RA
